Gene lists read by software from the paper's tables and supplementary files (Rummagene). Names were converted to human gene symbols, whatever the organism studied; row order is not kept.

Genes (5): ELOVL3, PPARGC1A, PTPRD, SIPA1L2, TBXT
Column: 12884_2025_Article_8144.nxml-Table_6-Gene

Paper: PMC12519766
